Paper: PMC9901058
Gene lists read by software from the paper's tables and supplementary files (Rummagene). Names were converted to human gene symbols, whatever the organism studied; row order is not kept.

Column: media-2.xlsx-STable1-Unnamed_13
Caption: Figure 1a. After conditional analysis, 85 independent variants at 75 loci reached GWS (Methods, **Supplementary Table 1**)
Genes (73): ACSS3, ADGRL3, ADH1B, ADH1C, AGBL2, ALMS1, ARHGAP40, ARID4A, BCL11B, BCL7B, BRAP, BRD3, CACNA1C, CACNA1E, CADM1, CADM2, CALN1, CELF2, CNOT4, CSMD1, CSMD3, DAG1, DPP6, DPYD, DRD2, ERI3, FAM114A2, FTO, FUT2, GABRA4, GCKR, GINS2, HLA-C, HS6ST3, INPP4B, KIF2A, KLB, LMX1A, MAPT, MLXIPL, MYO15A, NAT8, NCAM1, NF1, OPRM1, PAX2, PDE4B, POR, PPP1R13B, RABGAP1L, RAPGEF5, RASIP1, RPS6KA4, RSRC1, RUNX1T1, SLC25A37, SLC39A8, SLC4A8, SLC9A8, SORL1, TBX6, TCF4, TEF, THSD7B, TMPRSS5, TNRC6A, TOB2, TSNARE1, VRK2, XPO7, ZIC4, ZNF536, ZNF804A

Column: media-2.xlsx-STable12-Supplementary_Table_12_Genes_associated_with_chromatin_interaction_in_6_brain_annotations_using_H-MAGMA_Bonferroni_correction_was_applied_for_number_of_genes_analyzed
Caption: Figure 1a. After conditional analysis, 85 independent variants at 75 loci reached GWS (Methods, **Supplementary Table 1**)
Genes (229): ABHD1, ACBD4, ACO2, ADH1A, ADH1B, ADH1C, ADH4, ADH5, ADH6, ADH7, AGBL2, AGBL5, ALDOA, ALMS1, AMIGO3, ANKK1, ARFGAP2, ARIH2, ARL17B, ATP5MJ, BAG5, BANK1, BAZ1B, BCL7B, BMP2K, BRD3, BSN, BTN1A1, C1QTNF4, C3orf62, C4orf17, C4orf54, CA11, CAD, CADM2, CCDC121, CCDC71, CCDC88B, CCT7, CDC25A, CELF1, CELSR3, CGB2, CGREF1, CIMIP7, CKAP5, CLP1, COA8, COL7A1, CRHR1, CSTPP1, CTNND1, DAG1, DALRD3, DAPP1, DBP, DCAKD, DDB2, DGKZ, DNAJB14, DNAJC5G, DNAJC6, DRD2, EFTUD2, EGR4, EIF2B4, EIF4E, EMILIN1, EVI2A, EVI2B, F2, FAM114A1, FAM180B, FBXW12, FMNL1, FNBP4, FNDC4, FUT2, GABRA4, GCKR, GOLGA1, GPN1, GPX1, GRIA1, GRM4, GTF3C2, HS6ST3, HSD17B14, HTR3A, IFT172, IHO1, IMPDH2, INPP4B, IP6K2, IRS1, IRX3, KBTBD4, KCNAB1, KHK, KIF22, KIF2A, KLB, KLF17, KLHDC8B, KLHL5, KRTCAP3, L3MBTL2, LAMB2, LAMTOR3, LEKR1, LEPR, LIG1, LPXN, LRP4, LRRC37A, LRRC37A2, MADD, MAPK3, MAPRE3, MAPT, MEIOC, METAP1, MLXIPL, MPV17, MTCH2, MTTP, MYBPC3, MYF5, N4BP2, NDUFAF3, NDUFS3, NICN1, NMT1, NPIPB11, NR1H3, NRBP1, NSF, NTN5, NYAP2, OMG, OR5B21, OR9Q1, OTOF, OTOGL, P4HTM, PACSIN3, PDE4B, PFKFB4, PLCD3, PLEKHM1, PLET1, POM121, PPM1G, PPP3CA, PREB, PRG2, PRKAR2A, PRR30, PSMC3, PTPMT1, PTPRQ, QARS1, QRICH1, RAP1GDS1, RAPSN, RASIP1, RD3L, RFC1, RGL2, RHOA, RNF123, RPGRIP1L, RPS18, SCN8A, SHISA5, SLC11A2, SLC12A1, SLC25A20, SLC26A6, SLC30A3, SLC35F6, SLC39A13, SLC43A1, SLC4A8, SLC5A6, SLC9B1, SNX17, SPATA31H1, SPI1, SPPL2C, STPG2, SUPT7L, TAPBP, TBL2, TBX6, TCF23, TCF4, TCTA, TLR6, TMEM156, TMEM214, TMEM89, TMPRSS5, TOB2, TRAF3, TRIM54, TRMT10A, TSPAN5, TTC12, TYW1B, UCN2, UGGT2, UQCRC1, USP19, USP28, USP4, VPS37D, WDR19, WDR38, WDR6, YPEL3, ZBTB16, ZDHHC5, ZFHX3, ZFYVE21, ZNF408, ZNF512, ZNF513, ZNF589

Column: media-2.xlsx-STable13-Unnamed_1; media-2.xlsx-STable13-Unnamed_3
Caption: Figure 1a. After conditional analysis, 85 independent variants at 75 loci reached GWS (Methods, **Supplementary Table 1**)
Genes (99): ACSS3, ADH1A, ADH4, AMT, ANXA3, BANK1, BDH2, BMP1, BRD3, BSN, C3orf62, CELA1, CHD9, CLDN19, CLDN4, COX7B2, CPT1C, DAG1, DALRD3, DAZAP2, DDIT4L, DIMT1, DMAP1, DND1, EMILIN1, EVI2A, FCN2, FMNL1, FPGT, FUT2, GEMIN5, GGH, GTF2IRD2, GTF3C2, H2AC11, H2AZ1, H3C12, H4C8, HADHB, HYI, IFT172, KAZALD1, KCNJ14, KLHDC8B, KRTCAP3, LARP1, LPXN, MAMSTR, MAPT, MEI1, MGST3, MLXIPL, MTCH2, MYF6, MYO15A, NAT8, NCF1, NEK8, NF1, NTN5, OXGR1, P4HTM, PLA2G4C, PLEKHA4, POLDIP3, POLR3H, POU1F1, PPP1R15A, PPP6C, PRSS16, PSMA3, PTPRF, RAP2A, RBM7, RHOA, SACK1G, SHISA8, SLC4A8, SLC5A10, SLC5A11, SLC6A9, SLC9B1, SLC9B2, SMDT1, SNU13, SPHK2, SUZ12, TBC1D5, TEF, TIE1, TMA7, TNR, TOB2, TWNK, USP28, XKR4, YPEL3, ZNF184, ZNF391
